Paper: PMC10953544
Gene lists read by software from the paper's tables and supplementary files (Rummagene). Names were converted to human gene symbols, whatever the organism studied; row order is not kept.

Column: ADVS-11-2305592-s001.xlsx-Supplementary_Table_2-Supplementary_Table_2_Top_15_marker_genes_and_surfuce_antigens_of_peripheral_blood_mononuclear_cell_subsets
Genes (134): HLA-DPB1, MT-ATP8, SAT1, SELL, S100A8, MAL, H2AC6, HMGB2, BANK1, MZB1, SH2D1B, CENPF, HLA-DQA2, HLA-DRB1, MS4A6A, CDKN1C, CCL5, CYBB, IL32, SPOCK2, SAMHD1, PCNA, FCN1, FOS, FCER1A, MS4A1, CCR7, TYMS, ARL4C, BIRC3, PRKAR2B, DUSP2, IKZF2, PDCD1, MT-CO2, FGFBP2, LYN, KLRF1, MAF, CD22, PDE3B, IL2RB, RGS18, PSAP, KLRB1, IFITM3, LRRN3, CD79A, SPON2, NRGN, IRF8, CD27, SYNE2, TTN, LIMS1, RCAN3, MKI67, CX3CR1, CST7, TUBA1B, GZMA, CD14, HMGN2, NCOR2, STMN1, ITGB1, CD3D, CD8B, PF4, HLA-DPA1, GPR171, IL7R, MS4A7, HLA-DQA1, MCM4, MT-ND5, DHFR, CD28, MT-CYB, CD19, CD3G, MPIG6B, GZMH, KLRD1, ABCA8, NCAM1, LST1, HLA-DRA, CLU, MYOM2, SMC4, CD1C, FCER1G, SPARC, LDHB, CCDC88A, TUBB, MNDA, AIF1, PPBP, CD74, AQP3, LYZ, FCGR3A, CAVIN2, COTL1, HLA-DQB1, CD8A, GNLY, SERPINA1, MT-ATP6, MT-CO3, CSF1R, CD52, TCF7, JCHAIN, TUBB1, CXCR4, H2AZ1, HLA-DRB5, NKG7, F13A1, VCAN, PRF1, LILRB2, TOP2A, GZMK, DUT, LEF1, CST3, RGS2, TRABD2A, KLRG1, GZMB

Column: ADVS-11-2305592-s001.xlsx-Supplementary_Table_3-Supplementary_Table_3_Top_15_marker_genes_and_surfuce_antigens_of_T_cell_subsets
Genes (81): CD8B, GBP5, LIMS1, IL6ST, HLA-DRB1, SATB1, FCER1G, CD8A, NCR3, S100A9, LEF1, DUSP2, MNDA, VIM, TCF7, PLEK, S100A4, GZMH, MAP3K1, MAL, TTN, LRRN3, LTB, LDHB, GNLY, VCAN, GPR171, BIRC3, GZMK, S100A8, CCL5, ITGB1, S100A11, KLRB1, FOXP3, NKG7, TRABD2A, FCGR3A, SLC4A10, PDE3B, CD4, ACTN1, EOMES, GPR183, PRF1, RTKN2, DUSP1, TIGIT, FYB1, FOS, PSAP, PLP2, COTL1, IKZF2, CD74, LYZ, IL7R, KLRD1, AQP3, CCR7, CTSS, GZMB, CST7, SH3BGRL3, CX3CR1, RCAN3, ID2, SELL, PHACTR2, GZMA, FCN1, GSTK1, FGFBP2, CST3, KLRG1, HLA-DRA, TBC1D4, CMC1, MAF, EFHD2, NELL2

Column: ADVS-11-2305592-s001.xlsx-Supplementary_Table_5-Unnamed_1
Genes (331): C12orf57, SYTL1, COMMD6, MATK, PPP1R15A, LTB, ZNF90, CALM1, MT-CYB, CD52, LDLRAP1, FYB1, ZFP36, SRSF5, ARPC4, CTBP1, RPL35A, RPL23A, GZMK, EVL, CORO1A, STMN3, ZYX, PIK3R1, HLA-A, RPL3, H3-3B, DUSP2, RPL36AL, ZNF683, ERN1, PPP1R9B, PDE3B, FGFBP2, RGS1, ADGRE5, RPL18, LDHB, BTG1, WDR74, CD7, CCT7, AIP, CAPZB, RPL37, HCST, IFITM2, GLRX, SARAF, SIRAL2, GNB2, ARL4C, UBALD2, RPS21, EIF4G1, FBRS, CYBC1, AKT1, EMP3, MED25, APOBEC3G, BSG, RPL15, FLT3LG, S100A11, CAPN1, RPL12, RPL5, RPL10, S100A9, GNAI2, NOSIP, ARHGDIA, RPL7A, TNFAIP3, SYNE1, P4HB, S1PR4, TMC6, CXCR4, KLF6, PRMT1, RPS9, CD247, PRKCSH, GIMAP4, RPS18, RPS4Y1, PPP6R1, RPL4, NDUFV1, CD81, DPM2, VAMP2, B2M, AP1M1, METTL26, RPL26, RPS15, FKBP8, RPL31, RPS5, RPS3, ZAP70, ERAP2, GUK1, SRGN, ZC3HAV1, TMSB4X, GNLY, MAF1, TCF7, SIGIRR, RPS6, RPL18A, SUN2, HSP90AA1, ZEB2, BUD31, RPL11, APLP2, TOMM7, CX3CR1, GNAS, RPL9, ACAP1, RPS19, RNF166, COPE, CISH, ETS1, CD300A, PPIA, MZT2B, POLR2J, ZFP36L2, FCGBP, KLF9, EEF1B2, RPL10A, DDIT4, JUN, TIGIT, RPL7, CCNI, EHD1, DPP7, LIMD2, FOSL2, CD74, CDKN2D, ADGRG1, TAPBP, CDC37, ADAM8, FTH1, RPS26, ARL6IP4, GPX4, HNRNPDL, ACTN4, PTMA, LGALS1, SNRPB, PRR5, CSNK1G2, CXCR3, CSK, S100A6, RUNX3, TAGLN2, FOSB, CD27, BIRC3, NFKBIZ, LRCH4, RPL27, ITM2A, JUND, RPS24, GBP5, YPEL5, CLPTM1, NRBP1, FGL2, RPS8, TENT5C, SH2D1A, TNFSF14, SORBS3, MT-CO2, TPT1, BCL2L1, EML3, GRAMD1A, RACK1, CD69, SLC75A1, RPL27A, BATF, SPSB3, EIF3G, LRRC8A, MYOM2, DIP2A, EIF3B, MGAT1, NAP1L1, PRMT2, CD84, MXI1, S1PR1, PLD3, PPP2R5C, BTG2, TSPO, RPS11, KLRB1, ARRDC1, S100A4, CST7, RPL13A, KLRG1, NCOR2, ARHGAP45, RPL32, ACTB, PTMS, RPL28, LPCAT1, ADD1, BTF3, LY6E, FUS, KLRD1, TRIM69, ANP32B, SEPTIN9, HIGD2A, FAM174C, GZMB, PKN1, SYNGR2, CIB1, RPL34, ARHGDIB, PDE4D, RPS13, EIF1, CNN2, TMEM259, RPL39, BIN1, DDX3Y, CTSW, RPL14, YWHAZ, CCR5, FBXW5, UBN1, SOCS3, FOXP1, IL32, NPM1, FLII, SET, ITGAM, TECR, NPDC1, PHPT1, MED15, RPL38, RPS3A, VIM, RPS23, RPL22, PIM1, TPM4, GIMAP7, RPS7, NACA, NKG7, YBX1, TSC22D3, RPL36, FXYD5, HSPB1, PRKX, TSC22D4, SSBP4, TRIM28, ZFP36L1, DUSP1, LCP1, MT-CO1, FLNA, VDAC3, PLEC, RPLP0, MT-ATP6, VPS37B, CAST, ACTR3, LITAF, AKNA, TRAF3IP3, PPP1CA, DNAJB1, RPL6, FTL, PGLS, ITGB1, ID2, RPS12, RPS25, LAPTM5, TXNIP, VPS51, RPL21, LAG3, RPL19, MYO1G, ANXA6, RHOA, RPL29, RPS16, IL7R, RPS27, LYZ, GRK2, FOS

Column: ADVS-11-2305592-s001.xlsx-Supplementary_Table_6-Unnamed_1
Genes (512): TPT1, CTSD, GNAI2, S100A12, LILRA5, FCN1, JUNB, RPL13A, VIM, TIMP1, NDUFV1, TMEM250, ETS2, DUSP6, RAB20, PLEKHO1, ATP6V0D1, YWHAZ, VAV1, PLCB2, RPL39, CXCL16, PLD3, PER1, GTPBP4, GPX4, PNISR, HEBP2, ARPC4, SOD2, SEPTIN9, BCL3, MAP3K8, MAP2K2, RPL19, TECR, PIM3, MT-CO1, RPL28, CEBPD, HNRNPK, RPLP1, ATP6V1B2, SAT1, RBM3, C9orf72, RPL9, ARHGDIA, LGALS3, RPL35A, TKT, HSP90AA1, SP110, NCOA4, EVI2A, EVL, TMEM87B, DDIT4, CLEC4E, GLUL, JUND, RPL32, LITAF, ASPSCR1, USP15, TMEM176A, PLXNB2, ALOX5AP, PPP2R3A, RPL27A, BASP1, HLA-DMA, FYB1, NDUFS5, ALDH2, ARL4C, CTBP1, THAP6, CREG1, ARHGAP4, TSPO, TGFBI, HK3, VCAN, NFKBIZ, CAPG, UQCRB, PLEC, CAMTA2, DUSP1, KDELR1, SCO2, UCP2, MAF1, MBD2, MBOAT7, HYI, COX4I1, ARPC3, FOLR3, IRS2, ID2, CARM1, GIMAP4, UBE2I, PRKCB, CREBRF, HLA-DMB, CREB5, GSTO1, CDKN1A, RHOG, ARHGAP45, MT-CO2, RPL27, THEMIS2, PPP1R12A, RPS15, CYBC1, H3-3B, SH3BGRL3, METTL26, ZNF90, PECAM1, HLA-B, LRRFIP1, ZFP36L2, PCBP2, MT-ND4, ASAH1, VAMP2, PFDN5, JUN, TAPBP, HBEGF, RPS26, FERMT3, MZT2B, ITM2B, CST3, RPS23, IER5, RBMX, HDLBP, S1PR4, TPBG, CAST, AHNAK, MT-CO3, DNM2, IL6R, NOP10, IMPDH1, DPM2, TNFSF10, BUD31, TCIRG1, ATP5MJ, CORO1B, RPL23A, NAPRT, EMP3, ATP13A1, CCDC69, GRINA, ERAP2, GAPDH, ERP29, LGALS2, RASGEF1B, TPM3, G0S2, CAT, BCL6, LAPTM5, BCL2A1, DPP7, TPP1, NAMPT, RPH3A, SMAP2, CLIC1, NR4A3, CEBPB, AREG, HLA-C, FCGR2A, RPL29, CCDC59, ZYX, HNRNPA2B1, EIF3G, MRPL28, GAA, PLCD1, UBXN11, CD63, TOMM7, RBM25, SUN2, NDUFS8, TSC22D3, RPL14, PILRA, S100A10, BACH2, NRBP1, PRELID1, FCER1G, BRD2, MYADM, CENPB, MT-ND2, RPS21, RPS24, MS4A7, DUSP2, GRK2, AIP, PTGS2, MCOLN1, ITGAX, NQO2, MT-ND5, CSDE1, RPL35, GNAS, YBX1, RPL37, ISG15, RPS16, ZNF385A, IER2, ATP6AP2, LY6E, PFKFB3, FTL, ANXA1, PHF11, SRRM1, RPL36, RETN, HLA-DQA2, HM13, NDUFS7, NPC2, PLXND1, RPL36AL, RPL4, TBC1D1, AP1M1, P4HB, GIMAP7, MT-CYB, CD99, KLF2, PELI1, LRCH4, AKT1, TGOLN2, PTPN6, UBE2R2, TGFB1, RPS18, HLA-DRA, ADISSP, PPDPF, FBRS, SRGN, HLA-F, MT-ND4L, GMFG, RPS7, GNB2, RPS3A, FOSB, FBXW5, IL10RA, ANP32B, RASSF4, GPR183, APOBEC3A, GPBAR1, RPL7A, FPR1, IRF1, PNPLA6, TMEM205, ATP6V0B, HCLS1, AHR, HLA-A, PPP6R1, EIF4A2, KYNU, COX6B1, CORO1A, RPL24, MAFB, CX3CR1, RIN3, MXD1, HERPUD1, CDKN2D, SLC71A2, MCL1, RGS2, RPL3, PKN1, WDR74, LILRB1, C1orf162, TNFRSF1A, ATF4, SHTN1, EGR1, TYROBP, CD74, PLEK, CIMAP1B, MGAT1, MTREX, COPA, RFLNB, NCF1, SRSF5, PPIG, TCF7L2, SUB1, PLAUR, ZFP36, CARD16, RPL38, NBEAL1, ADAM15, NRGN, MAP3K11, C5AR1, BAD, PNRC1, RHOB, WAS, CFD, FOSL2, S100A9, CEBPA, CSF3R, MICOS13, DOK2, JTB, PGLS, TNFAIP3, CARS2, TMSB10, MT-ATP6, ACTG1, NFIL3, SLC3A2, FUS, VEGFA, RNF166, FOS, RPL18, RPL7, CIB1, TAGLN2, TESC, ABCA8, RPL21, RPS27, TOM1, CD55, CXCR4, CD44, MS4A6A, SIPA1, TMEM176B, LGALS1, AIF1, RPL6, RPS4Y1, ARRDC1, FTH1, CYTIP, C12orf57, PRR13, ARRB2, TMEM170B, SPSB3, CD14, RPS25, MPDU1, MRTFA, COPE, ADAP1, S100A4, WBP2, FLII, CPM, PTP4A2, ANPEP, ZNF703, RPS12, MT-ND3, ZFP36L1, LFNG, BTF3, B2M, RPL11, LIMD2, SCPEP1, FYN, RPS8, EVI2B, CKS2, S100A6, PTMS, SLC25A1, CSNK1G2, RNF149, OS9, PRKCSH, ATP6AP1, PCBP1, FXYD5, RPL22, PPP1R9B, RPL34, RAC1, STAT6, PRMT1, PDK4, PTMA, HIF1A, HNRNPL, PLP2, RPS5, NAP1L1, LYZ, RPL12, H3-3A, CD81, SLC75A1, SERPINB1, SLC16A3, AP2M1, VASP, NSMF, AKNA, PTPN18, SLC2A3, CLEC7A, HCST, AP2S1, DAP, NFKBIA, RPS11, RPS3, VPS51, EREG, STK40, RPL31, LILRB2, STK17B, PPP1CA, TNIP1, TREM1, ATP5F1E, FAM50A, SRRM2, YIF1A, CCNI, RPS13, STX11, SYNGR2, PHPT1, GFUS, CSK, MT-ATP8, NR4A1, CD300E, RHOT2, NACA, RTN4, BSG, ARHGDIB, CALR, DNAJC4, MT-ND1, PGD, EIF5A, ARHGAP9, MED25, URGCP, KRT10, SOCS3, PRAM1, ARL6IP4, PRDM1, RPL18A, CPVL, BHLHE40, FKBP8, STXBP2, SNX2, VMP1, TNFRSF14, SPNS1, SFR1, ZNHIT1, NCSTN, NLRP3

Column: ADVS-11-2305592-s001.xlsx-Supplementary_Table_7-Unnamed_1
Genes (140): DNAJC4, CD74, MT-CO1, DDIT4, MT-ND5, CORO1A, RPL5, LAPTM5, TXNIP, TNIP1, BLK, RPS4X, RPS6, GNAI2, RPS25, MT-ATP6, RPL38, CYBC1, TPT1, RPL7A, AIP, MT-ND4L, GPX4, RPL39, PARP14, BTG1, RPL41, RPS13, TOMM7, HLA-A, RPL37A, HLA-DRA, RPL23, EEF1B2, RPL4, TAGLN2, YBX3, RPL27A, EEF1A1, RPS15A, HLA-B, CD69, RPS29, RPL36, RACK1, EIF1, RPS3A, PPP1R9B, SP110, RPL3, FXYD5, MT-CO3, B3GAT2, HNRNPA2B1, RPL19, CXCR4, RPS16, RPS27, RPL28, RPL18, MT-ND3, LIMD2, RPS11, NAP1L1, RPL35A, RPL31, SMAP2, YWHAZ, RPL37, RPS27A, FOSB, MT-ND1, CD81, RPL32, PPP1CA, RPL11, CD79A, RPLP0, RPL7, RPL13A, RPL9, RPL30, FTL, RPS12, RPL10, BIN1, EMP3, ZFP36L2, JUND, WDR74, CALM1, RPS3, CD52, RPS24, HERPUD1, RPSA, RPL6, RPS7, CTBP1, RPS21, RPL18A, RPS8, RPL12, RGS2, EIF3G, RPS15, MT-ND2, MT-CYB, S100A9, DNAJB14, NT5C, B2M, MT-CO2, CIB1, NACA, RPL35, RPS20, SYNGR2, H3-3B, RPL21, FTH1, RPL14, FOXP1, RPL34, RPS23, MT-ND4, NCK2, MT-ATP8, PTMA, TSC22D3, RPL22, RPL13, RPL23A, C12orf57, GPR183, RPS2, RPL27, SUN2, SPINT2, RPS18

Column: ADVS-11-2305592-s001.xlsx-Supplementary_Table_8-Supplementary_Table_8_Differences_in_cellular_communication_between_tuberculosis_and_healthy_control_group
Genes (213): REN, ADAM28, ICAM2, HSPA1A, IL6, RNASE2, HLA-E, SEMA7A, CALM3, F13A1, SEMA6D, CALM1, ADAM12, IFNA8, VCAM1, SEMA3E, IL1B, ICAM4, LTB, VCAN, LY86, ALOX5AP, COL5A1, LAMA4, TG, LAMB1, ICAM5, SERPING1, ICAM1, P4HB, GSTP1, CALR, VASP, IL1RN, COL4A6, NID1, BTLA, CEL, RPS19, PSEN1, ANGPT1, ZG16B, SEMA4D, HSP90AA1, F9, IL4, F12, MADCAM1, LIPC, TNFRSF14, COL4A5, NUCB2, UBA52, FASLG, GDF9, TIMP1, SFTPD, LTA, COL6A1, COL4A1, SERPINE2, CCN2, TFPI, IFNG, SFTPA2, SPON2, SEMA4C, PODXL2, TNFSF10, COL1A2, LAMA2, HLA-C, PDGFB, HP, IL7, LPL, CNTF, SEMA4G, APP, COL4A2, COL4A4, VEGFA, CD40LG, CLCF1, VEGFC, NAMPT, SERPINE1, MATN1, COL18A1, IL2, PODXL, SEMA3C, CCL3, THBS1, ADAM10, EBI3, APOE, PLAT, SELPLG, C1QA, CD70, GPC3, IFNA2, SAA1, TIMP2, CALM2, ADAM9, HSP90B1, ANXA1, CTF1, IFNA5, A2M, FN1, PTDSS1, RTN4, LRP1B, GZMB, CD34, TSLP, PKM, C4BPA, LPA, HLA-B, LRPAP1, HMGB1, IL16, CCL5, FCN2, HLA-DRB1, CCL3L1, COL11A1, PTMA, S100A8, HLA-G, IL15, RPH3A, COL3A1, CCN1, COL14A1, TNFSF13B, PSAP, S100A9, ICAM3, C3, THBS2, PTGS2, FBN1, QDPR, SEMA4A, IL18, IFNB1, TGFB1, TNFSF13, B2M, CCL8, CFH, COL5A2, TNF, COL4A3, PLG, TNFSF14, COL1A1, F8, COL6A2, MMP9, LAMC1, CHAD, SERPINA1, TNC, CD55, LAMB2, CCL2, C1QB, LAMA5, CD14, IGF2, DUSP18, FGF2, IFNA17, HBEGF, FBLN1, ADAM15, ADAM17, ARF1, MDK, HLA-A, TGM2, LYZ, COL7A1, SLPI, EREG, PLAU, HGF, OSM, GNAS, PRSS23, PROC, GNAI2, CDH1, HAS2, CXCL16, OMG, C5, LAMB3, COL6A3, LGALS9, CCL4, LAMC3, LGALS3BP, HSPG2, VIM, IL10, CD24

Column: ADVS-11-2305592-s001.xlsx-Supplementary_Table_8-Unnamed_1
Genes (234): CD180, NGFR, LILRB1, FPR3, KCNQ3, TNFRSF10C, CFTR, ITGB8, ITGAX, TFRC, LTBR, CNTNAP1, CELSR1, ENG, IL10RA, PLAUR, BMPR1B, SLC9C2, ITGB1, MYLK, JMJD6, PTPRU, ADRB2, CHRM3, SLC5A11, TGFBR3, CD48, ITGAM, CD9, SCTR, ACKR2, KIR3DL2, ASGR2, PDE1A, HLA-F, TLR7, DDR1, GPC1, C5AR1, GPR75, FPR1, TYROBP, CD4, ADCY7, TLR1, ITGA4, CD44, IFNAR1, OPRM1, IL2RB, GRM4, NRP2, TMEM222, LRP5, PTH2R, INSR, ITGB3, CD1B, GP6, PGRMC1, S1PR5, KLRC2, IFITM1, SIRPA, ALOX5, IL7R, IL6ST, IL2RG, CD109, NCSTN, CANX, TLR4, RTN4RL1, LILRB2, CD63, ADCY1, DYSF, PLXND1, SORL1, CD79A, CNR1, TSHR, ASGR1, NOTCH4, ACVR1, CD3G, S1PR1, ADRA2B, P2RY12, PTGDR, VIPR1, PTPRA, CD72, NOTCH2, F2R, TGFBR2, EDNRA, ITGAV, LRP1, TNFRSF1B, IL6R, BTLA, IL1RAP, TNFRSF17, ERAP1, HFE, CXCR4, VLDLR, SLC16A4, CD40, ITGA3, TYRO3, TNFRSF1A, KLRC1, CHRM1, THBD, SDC4, LDLR, GPR162, EPHB2, RTN4R, AVPR2, CCR2, CD81, SORT1, KCNN4, TBXA2R, SDC1, CD82, ACKR4, IL1R2, SCARF1, ITGA9, KLRD1, TNFRSF21, IL1R1, ADRA2A, TNFRSF14, ORAI2, CAV1, CCR1, KLRG1, TNFRSF11B, CXCR2, PTGIR, TNFRSF10D, TNFRSF10A, SDC2, PRLR, ERBB3, AGTR2, CD74, PLXNB2, CR1, IGF2R, KIR3DL1, ACVRL1, LINGO1, S1PR3, CD1A, CD27, CD93, PDE1B, ITGA2B, FAS, ADORA1, EDNRB, ITGAD, ITGA6, SCARB1, PLXNB1, LRP8, PLD2, HMMR, RPSA, GRM3, CD36, PTGDR2, CCR5, MET, CD53, TRPC3, TGFBR1, APLP2, CNGA2, IFNGR2, SELP, KIR2DL1, LPAR3, KCNQ5, RET, NOTCH3, CCR4, ATP6AP2, AQP6, S1PR4, CALCR, SELL, IGF1R, CD3D, KIR2DL3, CCR3, NRP1, CACNA1C, TNFRSF10B, AXL, HAVCR2, FPR2, CCR8, KCNQ1, CXCR1, ADCY9, GRIN2D, ITGB2, TNFRSF19, CXCR3, TLR2, ITGAL, ERBB4, GRM7, UNC5B, TRAF2, ERBB2, SIGLEC10, NRXN1, CXCR6, ESAM, KDR, CD47, SCN4A, FLT1, NOTCH1, CD247, ABCA1
